Gene lists read by software from the paper's tables and supplementary files (Rummagene). Names were converted to human gene symbols, whatever the organism studied; row order is not kept.

Genes (14): TUBGCP5 ZP3 MZT2B PPP4R1 NME7 HSPA1A TUBGCP4 ZP2 NEDD1 ZP4 HSPA8 FILIP1 TUBGCP6 TJP3
Column: 41467_2025_57729_MOESM1_ESM.pdf-0-Protein_and_homeologues

Paper: PMC11903878
